Paper: PMC8635240 (part 1 of 2)
Source: Rummagene, which extracts columns of genes from supplementary tables. Genes are given as human symbols even where the study used another organism, and not in the table's order.

Column: DataSheet2.xlsx-DEGs-Unnamed_0
Caption: Click here for additional data file
Genes (2496): A1CF, A2M, AADAT, ABCA5, ABCB1, ABCC1, ABCC2, ABCD3, ABCG2, ABHD3, ABHD5, ABLIM2, ACAA2, ACACB, ACADM, ACADS, ACAT1, ACD, ACE, ACKR1, ACO2, ACOX1, ACSF2, ACSL6, ACTA2, ACTG2, ACTL10, ACTL8, ACTR3B, ACTR5, ACVRL1, ADA, ADA2, ADAM12, ADAM8, ADAMDEC1, ADAMTS1, ADAMTS12, ADAMTS14, ADAMTS2, ADAMTSL2, ADAMTSL4, ADAMTSL5, ADAT2, ADCY3, ADCY9, ADGRG1, ADGRG7, ADH1B, ADH1C, ADH6, ADISSP, ADRA2A, ADRA2C, ADRM1, ADTRP, AEN, AGAP3, AGFG2, AGR3, AGRN, AGT, AGTRAP, AHCY, AHCYL2, AHNAK, AIF1, AJUBA, AKAP12, AKAP19, AKAP7, AKAP9, AKR1B10, AKR1C3, AKR1E2, ALDH1A1, ALDH4A1, ALDOB, ALG3, ALKAL1, ALKBH2, ALPG, ALPI, ALPK3, AMH, AMN, AMOTL1, AMPD2, ANGPT2, ANGPTL1, ANK3, ANKRD13B, ANKRD40CL, ANKS6, ANLN, ANO1, ANO10, ANO9, ANOS1, ANPEP, ANTXR2, ANXA10, ANXA3, AOC1, AOC3, AP1S3, AP3S2, APBB1, APBB1IP, APCDD1, APLN, APOA1, APOA2, APOA4, APOBEC3B, APOBR, APOC3, APOLD1, APPL2, AQP1, AQP11, AQP5, AQP8, AQP9, AREG, ARFGAP1, ARHGAP25, ARHGAP39, ARHGAP44, ARHGEF18, ARHGEF19, ARHGEF25, ARHGEF26, ARHGEF37, ARHGEF39, ARHGEF6, ARID3A, ARL14, ARL4D, ARMC10, ARMCX1, ARRB1, ARRDC4, ASAP3, ASB2, ASB9, ASCL2, ASF1B, ASGR1, ASIC1, ASNS, ASPHD1, ASPM, ATAD2, ATAD3A, ATAD3B, ATAD5, ATAT1, ATIC, ATL1, ATOH1, ATOSA, ATP11A, ATP2A3, ATP2B4, ATP6V1C2, ATP8A1, ATP8B1, ATP8B2, AUNIP, AURKA, AURKB, AXIN2, AXL, AZGP1, B2M, B3GALT4, B3GALT5, B3GNT6, B3GNT7, B3GNT8, B4GALNT2, B4GALNT4, B9D1, BACE2, BAMBI, BARX2, BATF, BBLN, BCAR3, BCAS1, BCL2, BCL2L12, BCL2L15, BDKRB2, BEST2, BEST4, BEX4, BGN, BHLHA15, BHLHE40, BHLHE41, BICDL1, BID, BIN2, BIRC5, BLACAT1, BLM, BMAL2, BMERB1, BMF, BMP2, BMP3, BMP4, BMP7, BOP1, BRAT1, BRCA1, BRCA2, BRIP1, BRIX1, BST1, BTBD19, BTBD3, BTC, BTNL3, BTNL8, BTNL9, BUB1, BUB1B, BYSL, C11orf86, C16orf54, C19orf33, C1QA, C1QB, C1QC, C1QTNF12, C1QTNF3, C1orf115, C1orf21, C1orf210, C2, C2CD4A, C2CD4B, C2orf15, C2orf72, C3orf70, C3orf85, C4BPB, C5orf34, C5orf52, C6orf141, C6orf15, C7, CA1, CA12, CA2, CA4, CA7, CA9, CACNA1D, CACNA1H, CACNG4, CAD, CADPS, CALB1, CALB2, CALCA, CALCB, CALD1, CAMK2N1, CAP2, CAPN12, CAPN13, CAPN2, CAPN5, CAPN9, CASD1, CASP5, CASP7, CASQ2, CAV1, CAVIN1, CAVIN2, CBFB, CBX2, CBX3, CBX4, CBX6, CBX7, CBX8, CCDC68, CCDC69, CCDC74A, CCDC80, CCDC85B, CCDC86, CCDC88B, CCL11, CCL13, CCL15, CCL19, CCL20, CCL21, CCL24, CCL26, CCL28, CCL5, CCL8, CCN4, CCNA2, CCNB1, CCNB1IP1, CCNB2, CCND1, CCNE1, CCNF, CCNI2, CCNJL, CCNL2, CCNO, CCNP, CCNYL1, CCR7, CCSAP, CCT2, CCT6A, CD163, CD163L1, CD177, CD1D, CD209, CD27, CD276, CD302, CD36, CD37, CD3E, CD4, CD44, CD46, CD48, CD52, CD55, CD70, CD79A, CD79B, CD8A, CDC14A, CDC20, CDC25A, CDC25B, CDC25C, CDC45, CDC50B, CDC6, CDC7, CDCA2, CDCA3, CDCA4, CDCA5, CDCA7, CDCA8, CDH11, CDH24, CDH3, CDHR2, CDHR5, CDIP1, CDK1, CDK2, CDK4, CDK5RAP1, CDKN1A, CDKN2A, CDKN2B, CDKN3, CDR2L, CDT1, CEACAM1, CEACAM7, CEBPB, CEL, CELSR1, CELSR3, CEMIP, CENPA, CENPE, CENPF, CENPH, CENPI, CENPN, CENPW, CEP250, CEP55, CEP72, CES2, CES3, CFAP263, CFB, CFD, CFH, CFL2, CGAS, CGN, CGREF1, CHAC1, CHAF1B, CHCHD6, CHD7, CHEK1, CHGA, CHGB, CHI3L1, CHP1, CHP2, CHPF, CHRDL1, CHST4, CHST5, CHTF18, CIBAR1, CIDEC, CILP, CIMIP2C, CIP2A, CIPC, CIT, CITED2, CITED4, CKAP2, CKAP2L, CKB, CKMT1A, CKMT1B, CKMT2, CKS1B, CKS2, CLBA1, CLC, CLCA1, CLCA4, CLCN2, CLCN4, CLCN5, CLDN1, CLDN18, CLDN2, CLDN23, CLDN5, CLDN7, CLDN8, CLDN9, CLEC10A, CLEC3B, CLIC2, CLIC3, CLIC5, CLIP3, CLMN, CLMP, CLPB, CLSPN, CLU, CMBL, CMKLR1, CMSS1, CMTM7, CMTM8, CNN1, CNN2, CNNM2, CNNM4, CNRIP1, CNTFR, CNTNAP1, COCH, COL10A1, COL11A1, COL12A1, COL14A1, COL17A1, COL1A1, COL1A2, COL27A1, COL3A1, COL4A1, COL5A1, COL5A2, COL5A3, COL7A1, COL8A1, COL9A3, COLEC12, COMP, COMT, CORO2A, COX7A1, COXFA4L2, COXFA4L3, CPA3, CPAP, CPED1, CPLX1, CPM, CPNE1, CPNE5, CPNE7, CPNE8, CPQ, CPT1A, CPT2, CPXM1, CPXM2, CR2, CRABP2, CRACD, CREB3L3, CRIPTO, CROT, CRYAB, CSAG1, CSE1L, CSF1R, CSF2RB, CSF3, CSPG4, CSRP1, CST1, CST2, CST6, CTHRC1, CTLA4, CTPS1, CTSF, CTSG, CTSH, CTSS, CTSV, CTSW, CTTNBP2, CTU1, CTU2, CWH43, CXCL1, CXCL11, CXCL12, CXCL13, CXCL17, CXCL2, CXCL3, CXCL5, CXCL6, CXCL8, CXXC5, CYBRD1, CYP27B1, CYP2C18, CYP2S1, CYP2W1, CYP39A1, CYP3A4, CYP4F12, CYP4F2, CYP4F3, CYP4X1, CYRIA, CYSRT1, DAAM2, DACH1, DACT3, DBF4, DBF4B, DBNDD1, DCAF13, DCN, DCUN1D5, DDIAS, DDIT4, DDR2, DDX10, DDX11, DDX21, DDX27, DDX31, DDX39A, DDX55, DDX56, DDX60, DEFB1, DENND1C, DENND2A, DEPDC1B, DERL3, DES, DGAT2, DHCR7, DHDDS, DHRS11, DHRS9, DHX34, DIAPH3, DIO2, DIO3, DIP2C, DIXDC1, DKC1, DKK1, DKK4, DLGAP5, DMKN, DMPK, DNA2, DNAAF11, DNAAF5, DNAJB4, DNAJB5, DNAJC2, DNASE1L3, DNMT3B, DNTTIP1, DOCK2, DPCD, DPEP1, DPP7, DPT, DPYD, DRD2, DSC2, DSC3, DSCC1, DSG3, DSN1, DTD1, DTL, DTNB, DTYMK, DUOXA2, DUSP1, DUSP14, DUSP2, DUSP4, DYNLT2, E2F1, E2F5, E2F7, EAF2, EBI3, EBPL, ECE1, ECE2, ECI2, ECT2, EDAR, EDIL3, EDN3, EDNRA, EDNRB, EEF1AKMT1, EEF1E1, EEPD1, EFEMP1, EFNA3, EFS, EGFL6, EHD2, EHHADH, EIF2S2, EIF2S3, EIF3B, EIF4E3, EIF4EBP1, EIF5A2, EME1, EML1, EMP1, ENC1, ENDOD1, ENGASE, ENPEP, ENPP1, ENPP2, ENTPD5, ENTPD8, ENTR1, EPAS1, EPB41L3, EPB41L4B, EPDR1, EPHA1, EPHA10, EPHB2, EPHB3, EPHB4, EPHX2, EPHX4, EPOP, EPYC, ERCC6L, EREG, ERICH2, ERLN, ERO1A, ERP27, ERV3-1, ESM1, ESPL1, ETFDH, ETHE1, ETNK1, ETV4, ETV5, EVA1A, EVI2A, EVI2B, EVPL, EVX1, EXO1, EXOSC2, EXOSC4, EXOSC5, EXOSC7, EXOSC8, EYA2, EZH2, F12, F13A1, F2RL1, F2RL2, F5, FABP1, FABP2, FABP4, FABP6, FADS1, FADS2, FAM107B, FAM111B, FAM162A, FAM222A, FAM241B, FAM3D, FAM89A, FANCA, FANCD2, FANCI, FAP, FAS, FASN, FAXDC2, FBL, FBLIM1, FBLN1, FBLN2, FBLN5, FBXL16, FBXL6, FBXL7, FBXO2, FBXO32, FBXO41, FCGBP, FCHO1, FCMR, FDCSP, FEN1, FER1L6, FERMT1, FERMT2, FFAR4, FGF18, FGF19, FGF7, FGFR1, FGFR2, FGFR4, FGFRL1, FGGY, FGL2, FHL1, FIBCD1, FIGNL1, FIRRM, FJX1, FKBP10, FKBP1B, FKBP5, FLI1, FLNA, FLNB, FLNC, FLVCR2, FMO4, FMO5, FNBP1, FNDC10, FNIP2, FOLR1, FOLR2, FOSB, FOSL1, FOXA2, FOXC1, FOXD1, FOXF1, FOXF2, FOXJ1, FOXM1, FOXN3, FOXP3, FOXP4, FOXQ1, FOXRED2, FOXS1, FPGS, FREM1, FRMD1, FRMD3, FRMD4B, FRMD5, FRZB, FSCN1, FSTL3, FTSJ1, FUCA1, FUT1, FXYD3, FXYD5, FXYD6, FZD10, FZD3, GAB1, GABARAP, GABRE, GABRP, GAL, GALK1, GALNT12, GALNT6, GARIN5A, GAS7, GBA3, GBP3, GCG, GCNT3, GDF15, GDPD2, GDPD3, GDPD5, GFUS, GGCT, GGH, GGT6, GIMAP4, GIMAP6, GIMAP7, GIMAP8, GINS1, GINS2, GINS4, GJB3, GJB4, GJB5, GLA, GLIPR2, GLOD5, GLTP, GNA11, GNAI1, GNB1L, GNG11, GNG12, GNG2, GNG4, GNL3, GOLGA7B, GOLGA8A, GOLGA8B, GOLM1, GOLT1A, GPA33, GPAT3, GPCPD1, GPD1L, GPER1, GPR143, GPR15, GPR157, GPR15LG, GPR180, GPR183, GPR34, GPRIN2, GPSM2, GPT, GPT2, GPX2, GPX3, GRAMD1A, GRAMD2B, GRAMD4, GRB7, GREM2, GRHL3, GRIN2D, GRINA, GRM8, GRP, GRPEL2, GSDMA, GSN, GSTA1, GSTM1, GSTP1, GTF2F2, GTF2IRD1, GTF3A, GTPBP3, GTPBP4, GTSE1, GUCA2A, GUCA2B, GUCY1A1, GYPC, GZMA, GZMB, GZMM, H1-2, H1-3, H1-4, H1-5, H2AC11, H2AC12, H2AC13, H2AC14, H2AC16, H2AC17, H2AC20, H2AC21, H2AC25, H2AC4, H2AC7, H2AC8, H2AX, H2BC11, H2BC13, H2BC14, H2BC17, H2BC3, H2BC9, H3C1, H3C11, H3C12, H3C2, H3C3, H3C4, H3C6, H3C7, H3C8, H4C1, H4C13, H4C2, H4C3, H4C4, H4C5, H4C8, HACD3, HAGHL, HAND1, HAND2, HAPLN3, HASPIN, HAUS5, HAUS6, HBA2, HBB, HCAR2, HCFC2, HCLS1, HEATR1, HELLS, HELZ2, HENMT1, HEPACAM2, HES4, HES6, HGD, HGH1, HHLA2, HIGD1A, HILPDA, HJURP, HK2, HM13, HMGA1, HMGA2, HMGCS2, HMMR, HMOX1, HNRNPA1L3, HOMER1, HOXA9, HOXB13, HOXB8, HPDL, HPGD, HPN, HRCT1, HROB, HS6ST2, HSD11B2, HSD17B11, HSD17B2, HSD17B6, HSF4, HSP90AB1, HSPA2, HSPA4L, HSPA6, HSPB6, HSPB7, HSPB8, HSPD1, HSPH1, HTR1D, HTRA3, HUNK, HYAL3, IARS1, IER3, IER5L, IFI6, IFITM1, IFITM2, IFITM3, IFRD2, IFT56, IGF2, IGFBP6, IGFL1, IGFL2, IGL, IGLL5, IGSF3, IGSF9, IKZF1, IL10RA, IL10RB, IL11, IL11RA, IL1A, IL1B, IL1R2, IL1RN, IL20RA, IL23A, IL6R, IL6ST, ILK, IMPA1, IMPDH1, INAFM2, INHBA, INHBB, INPP5D, INSL5, INTS13, IPO4, IPO5, IQANK1, IQGAP2, IQGAP3, IRAG1, IRAK1, IRAK2, IRF4, IRX2, ISX, ITGA11, ITGA2, ITGA7, ITGAL, ITGAX, ITGB7, ITGB8, ITIH5, ITLN1, ITM2A, ITM2C, ITPKA, ITPR1, JADE3, JAG2, JAM2, JAM3, JAML, JAZF1, JCAD, JCHAIN, JPH1, JPH2, JSRP1, KANK2, KAT2A, KAT2B, KBTBD11, KCNJ11, KCNMA1, KCNMB1, KCNN4, KCNQ1, KCNS3, KCTD12, KCTD14, KCTD9, KHDC4, KIAA0513, KIAA1549, KIF11, KIF12, KIF13B, KIF14, KIF18A, KIF18B, KIF20A, KIF20B, KIF21B, KIF23, KIF24, KIF26B, KIF2C, KIF4A, KIFC1, KIFC2, KIFC3, KISS1, KIT, KITLG, KLF4, KLF9, KLHDC8B, KLHL17, KLHL35, KLK1, KLK10, KLK11, KLK12, KLK6, KLK7, KLK8, KLRB1, KNL1, KNSTRN, KNTC1, KPNA2, KRCC1, KRT14, KRT15, KRT16, KRT17, KRT20, KRT23, KRT40, KRT5, KRT6A, KRT6B, KRT7, KRT80, KRTAP5-1, L1CAM, LAGE3, LAPTM4B, LARGE1, LARGE2, LAS1L, LCN12, LCN15, LCN2, LDHD, LDLRAD3, LDOC1, LEF1, LEMD1, LGALS2, LGALS3, LGALS4, LGALS9B, LGI4, LGR4, LGR5, LGR6, LHFPL7, LIF, LIMA1, LIME1, LIMS2, LIPG, LIPH, LITAF, LMNB2, LMO2, LMOD1, LMTK3, LOC102724971, LOX, LOXL2, LPAR1, LPCAT1, LPCAT3, LPP, LRATD2, LRFN4, LRP11, LRP8, LRRC1, LRRC10B, LRRC15, LRRC19, LRRC31, LRRC66, LRRC75A, LRRN2, LRRN4CL, LSM7, LSP1, LTB4R, LTBP4, LTK, LXN, LY6D, LY6E, LY6G6C, LY6G6D, LY6G6F-LY6G6D, LY86, LY96, LYAR, LYPD3, LYPD6B, LYPD8, LYVE1, LYZ, LZTS1, LZTS3, MAB21L2, MACC1, MACIR, MACROD1, MAD2L1, MAD2L2, MAF, MAGEA12, MAGEA3, MAGEA6, MAGEB17, MAGEH1, MAGI3, MALL, MAN1A1, MANEAL, MAOA, MAOB, MAP1A, MAP1B, MAP4K1, MAP7D2, MAPK15, MARCKS, MARCO, MARVELD3, MAT1A, MATCAP2, MATN2, MATN3, MB, MCM10, MCM2, MCM3, MCM4, MCM7, MCM8, MCOLN2, MCTS2, MDFI, ME1, MEF2C, MEGF6, MELK, MELTF, MEP1A, MEP1B, MEST, MET, METTL1, METTL26, METTL27, MEX3A, MEX3D, MFAP2, MFAP4, MFAP5, MFSD12, MFSD6L, MGAT4A, MGLL, MGP, MIDEAS, MIER1, MIER3, MIF, MISP, MKI67, MLXIPL, MMP1, MMP10, MMP11, MMP12, MMP14, MMP28, MMP3, MMP7, MMP9, MND1, MOB3B, MOCS1, MOGAT2, MORC4, MPC1, MPEG1, MPND, MRC1, MRGBP, MRGPRF, MROH6, MRPL17, MRPS23, MRTO4, MS4A12, MS4A4A, MS4A6A, MS4A7, MS4A8, MSI2, MSLN, MSRB3, MST1, MSX1, MSX2, MT1E, MT1F, MT1G, MT1H, MT1M, MT1X, MT2A, MT4, MTBP, MTERF3, MTFR2, MTG2, MTHFD1L, MTHFD2, MTM1, MTTP, MUC12, MUC4, MUC5AC, MUC6, MXD1, MXI1, MXRA5, MXRA7, MYADML2, MYBBP1A, MYBL2, MYC, MYCN, MYCT1, MYEOV, MYH11, MYL9, MYLK, MYO15B, MYO1A, MYO1D, MYOM3, MYORG, MYZAP, MZB1, MZT1, MZT2A, NAA10, NAA25, NAAA, NAALADL1, NACA2, NANOS3, NANP, NAP1L1, NAT1, NAT10, NAT2, NAT9, NBEAL2, NBPF1, NCAPD3, NCAPG, NCAPG2, NCAPH, NCKAP1L, NCOA4, NCR3LG1, NCS1, NDN, NDNF, NDRG1, NDRG2, NDUFAF8, NEBL, NECTIN4, NEDD4L, NEDD9, NEIL3, NEK2, NELFCD, NEO1, NEU4, NEURL1, NEURL1B, NEXN, NFE2L3, NHERF1, NHERF4, NHSL1, NIBAN1, NICOL1, NIFK, NIPAL1, NKD1, NKD2, NKRF, NKX2-3, NLE1, NMB, NME1, NMU, NNAT, NOB1, NOC3L, NOC4L, NOD2, NOL6, NOLC1, NOP16, NOP2, NOP56, NOP58, NOTCH3, NOTUM, NPC1L1, NPEPL1, NPM1, NPM2, NPM3, NPRL3, NPSR1, NPTX2, NPW, NR2C2AP, NR3C1, NR3C2, NR5A2, NSDHL, NSMF, NSUN5, NT5DC2, NTHL1, NTMT1, NTN1, NTSR1, NUDCD1, NUDT1, NUF2, NUFIP1, NUP155, NUP210, NUP58, NUP62CL, NUSAP1, NUTF2, NXPE1, NXPE2, NXPE4, NXPH4, NXT1, OASL, OCEL1, ODAM, ODC1, OGN, OGT, OLFM4, OLFML1, OLFML2A, OLFML2B, OLFML3, OLR1, OPN3, OR2I1, OR51E1, ORC1, ORC6, ORM1, OSBPL1A, OSBPL3, OSM, OTC, OTOP2, OTUB2, OTUD6B, OVGP1, OXGR1, P2RX4, P2RY1, P2RY13, P2RY14, P2RY8, P3H1, P3H2, PABPC1L, PACC1, PACSIN2, PADI2, PADI3, PAEP, PAFAH1B3, PAFAH2, PAG1, PAICS, PALD1, PALLD, PALM, PALM3, PAMR1, PAN3, PAPSS2, PAQR4, PAQR5, PAQR8, PARM1, PARPBP, PASK, PAXX, PBK, PBLD, PBX1, PBX4, PBXIP1, PCDHGC3, PCED1A, PCID2, PCK1, PCMTD2, PCNA, PCNX2, PCP4, PCSK1, PCSK5, PCSK7, PCSK9, PDCD2L, PDCD4, PDCD5, PDE3A, PDE4C, PDE4D, PDE5A, PDE8A, PDE9A, PDF, PDGFD, PDGFRA, PDK2, PDK4, PDLIM2, PDLIM3, PDP1, PDPN, PDRG1, PDX1, PDZK1IP1, PDZRN3, PELI2, PER1, PER3, PERP, PEX11A, PEX26, PF4, PFDN2, PFDN4, PGAM5, PGC, PGCKA1, PGF, PGGHG, PGM1, PGM5, PHF19, PHGDH, PHGR1, PHKA1, PHLDA1, PHLDA2, PHLPP2, PHYH, PI16, PID1, PIERCE1, PIF1, PIGR, PIGZ, PILRB, PIMREG, PINK1, PIP5K1B, PIPOX, PITPNM3, PITX1, PIWIL1, PJA2, PKIB, PKMYT1, PKP1, PLA2G10, PLA2G2D, PLAAT2, PLAAT3, PLAC8, PLAC9, PLAGL2, PLAU, PLCB4, PLCD1, PLCD3, PLCE1, PLCG1, PLCL2, PLD1, PLEKHB1, PLEKHG4, PLEKHN1, PLEKHO1, PLEKHS1, PLIN4, PLK1, PLK4, PLN, PLOD3, PLPP1, PLPP3, PLPP4, PLS1, PLS3, PLSCR4, PLXNA1, PLXNA2, PLXNA3, PMAIP1, PMEPA1, PMP22, PNLIPRP2, PNMA1, PNMA5, PNO1, PNPT1, PODN, PODNL1, PODXL2, POGLUT2, POLA1, POLB, POLD2, POLD4, POLE2, POLQ, POLR1B, POLR1C, POLR1D, POLR1G, POLR3G, POP1, POPDC2, POSTN, POU2AF1, POU5F1B, PPA1, PPARGC1A, PPARGC1B, PPAT, PPBP, PPIL1, PPM1H, PPP1R12B, PPP1R13L, PPP1R14A, PPP1R14D, PPP1R16B, PPP1R35, PPP1R36, PPP1R3C, PPP2R3A, PPP2R3B, PPRC1, PRC1, PRDX4, PRDX6, PRELID3A, PRELP, PRKACB, PRKAR2B, PRKDC, PRKG1, PRMT1, PRMT3, PROB1, PROCR, PROM2, PROSER1, PROX1, PRR11, PRR22, PRR36, PRR5L, PRR7, PRRX1, PRSS2, PRSS21, PRSS22, PRSS33, PRSS56, PRUNE2, PSAT1, PSD, PSMA7, PSMG1, PSMG4, PSPH, PSRC1, PTGDR, PTGDS, PTGER4, PTGIS, PTGR1, PTGS1, PTK2B, PTK7, PTN, PTP4A1, PTP4A3, PTPN13, PTPN21, PTPRH, PTPRO, PTPRR, PTPRU, PTTG1, PUM3, PUS1, PUS7, PXMP2, PYCR1, PYCR3, PYY, QPCT, QPRT, QSOX2, QTGAL, R3HDML, RAB15, RAB27A, RAB36, RAB37, RAC3, RACGAP1, RAD18, RAD51AP1, RAD54L, RAE1, RAET1L, RAI2, RAN, RANBP1, RANGAP1, RAP1A, RARRES2, RASD2, RASL12, RASSF10, RASSF2, RASSF6, RAVER2, RBBP8NL, RBKS, RBL1, RBM28, RBM47, RBP1, RBP4, RBP5, RBPMS2, RCAN1, RCAN2, RCBTB1, RCC1, RCN1, RCOR2, RCSD1, RECK, RECQL4, REEP1, REG1A, REG1B, REG3A, REG4, RELL1, RELL2, REN, REP15, RERG, RETNLB, RETREG1, RETSAT, REX1BD, RFC3, RFC4, RFWD3, RGL1, RGL3, RGS16, RGS2, RGS5, RHBDF2, RHBDL1, RHBDL2, RHEBL1, RHOD, RHOF, RHOU, RHPN1, RIBC2, RILP, RIMKLA, RIMS3, RIN1, RIOK3, RIPK2, RMDN2, RNASE1, RNASEH2A, RNASEL, RNF125, RNF183, RNF208, RNF32, RNF39, RNF43, ROR2, RPL22L1, RPL8, RPN2, RPP40, RPS15, RPS2, RPS21, RPS6KL1, RPUSD1, RRM2, RRP1, RRP12, RRP9, RRS1, RSAD2, RSPO3, RTKN, RTL10, RTN4R, RUBCNL, RUNX1, RUVBL1, RUVBL2, S100A11, S100A2, S100A3, S100B, S100P, S1PR1, SAA1, SAA2, SACK1H, SALL4, SAMD10, SAMD13, SAMD9, SAPCD2, SASH3, SAXO5, SBK1, SBSPON, SCAMP2, SCARA3, SCARA5, SCARF2, SCD, SCG2, SCGB2A1, SCGN, SCIN, SCML1, SCNN1B, SCP2, SCX, SDCBP2, SDHD, SDR16C5, SEC14L2, SECTM1, SELENBP1, SELENOP, SEMA3F, SEMA3G, SEMA4G, SEMA6A, SEMA6D, SERPINB5, SERPINE1, SERPINE2, SERPINF2, SERPINH1, SESN2, SEZ6L2, SFRP1, SFRP2, SFRP4, SFTA2, SFXN3, SGCE, SGK1, SGK2, SGO1, SH3BGR, SH3BGRL, SH3BGRL2, SHB, SHCBP1, SHH, SHISA2, SHLD1, SHMT2, SHROOM4, SI, SIAE, SIGLEC1, SIGMAR1, SIM2, SINHCAF, SIPA1L2, SKA1, SKA3, SKAP1, SKP2, SLAMF7, SLC11A1, SLC11A2, SLC12A2, SLC12A8, SLC13A2, SLC13A3, SLC14A1, SLC15A1, SLC16A9, SLC17A4, SLC17A9, SLC1A1, SLC1A5, SLC1A7, SLC20A1, SLC22A17, SLC22A23, SLC22A3, SLC22A4, SLC22A5, SLC23A1, SLC25A20, SLC25A22, SLC25A23, SLC25A27, SLC25A29, SLC25A32, SLC25A42, SLC26A2, SLC26A3, SLC27A5, SLC28A2, SLC28A3, SLC29A1, SLC2A1, SLC2A12, SLC2A13, SLC2A4, SLC2A5, SLC30A2, SLC30A4, SLC35D1, SLC35D3, SLC35E4, SLC35G1, SLC36A1, SLC37A2, SLC38A4, SLC38A5, SLC39A10, SLC39A2, SLC39A5, SLC3A1, SLC3A2, SLC41A2, SLC43A1, SLC44A4, SLC46A3, SLC49A3, SLC4A11, SLC4A4, SLC51A, SLC51B, SLC52A2, SLC5A6, SLC60A1, SLC6A14, SLC6A19, SLC6A20, SLC6A6, SLC6A9, SLC7A1, SLC7A11, SLC7A5, SLC7A6, SLC9A1, SLC9A2, SLC9A3, SLC9A7, SLCO1B3, SLCO2A1, SLCO4A1, SLIT3, SLMAP, SMIM10, SMIM14, SMIM31, SMIM32, SMKR1, SMOC1, SMOX, SMPD1, SMPD3, SMPDL3A, SMPX, SMTN, SMYD5, SNAI1, SNCG, SNRPB, SNRPF, SNTB1, SNX24, SOCS2, SORBS1, SORBS2, SORD, SOSTDC1, SOWAHA, SOWAHB, SOX12, SOX2, SOX4, SOX9, SP5, SP6, SPAG5, SPARC, SPARCL1, SPART, SPATA25, SPATA33, SPC24, SPC25, SPDL1, SPECC1, SPECC1L, SPHK1, SPIB, SPIN3, SPIN4, SPINDOC, SPINK5, SPMIP1, SPMIP10, SPMIP4, SPNS2, SPNS3, SPON1, SPON2, SPP1, SPPL2A, SPRR1A, SPRR1B, SPRR2A, SPRR2D, SPRR2E, SPRR3, SPRY4, SPTBN2, SQLE, SQOR, SRCIN1, SRI, SRM, SRMS, SRPX, SRPX2, SSBP4, SSC5D, SSPN, SST, SSTR1, SSTR5, ST3GAL4, ST6GALNAC1, ST6GALNAC6, STAB1, STAP2, STBD1, STC1, STC2, STIL, STIM1, STK17B, STMN2, STMN3, STOM, STOX1, STPG1, STRA6, STRIP2, STX1A, STXBP1, STYK1, SUCLG2, SUGCT, SULF1, SULT1A1, SULT1A2, SULT1B1, SULT1C2, SULT2B1, SUSD2, SUSD6, SUV39H1, SUV39H2, SVIL, SYNE4, SYNM, SYNPO, SYNPO2, SYT11, SYT7, SYTL1, SYTL2, TACC3, TACR2, TACSTD2, TAF1A, TAF1D, TAFA5, TAGAP, TAGLN, TARBP1, TAX1BP3, TBC1D16, TBC1D30, TBC1D9, TBX10, TCEA3, TCEAL3, TCEAL7, TCF21, TCF7, TCF7L1, TCFL5, TCN1, TCN2, TCOF1, TCP11L1, TDO2, TDP2, TEAD4, TEDC2, TEF, TEK, TENT5A, TENT5C, TESC, TESK2, TEX10, TEX30, TFAP4, TFCP2L1, TFF1, TFF2, TFR2, TGDS, TGFB1I1, TGFBI, TGFBR3, TGIF1, TGIF2, TGS1, THBS2, THBS4, THEM6, THRB, THY1, TICRR, TIGD1, TIMELESS, TIMP1, TINAG, TIPE3, TJP3, TKT, TLCD1, TLCD2, TLCD3A, TLCD4, TLR3, TLX1, TM4SF1, TM4SF4, TM7SF2, TMCC3, TMEM132A, TMEM140, TMEM147, TMEM158, TMEM160, TMEM161A, TMEM171, TMEM198, TMEM200B, TMEM220, TMEM236, TMEM238L, TMEM255B, TMEM273, TMEM35A, TMEM37, TMEM41A, TMEM45B, TMEM47, TMEM52, TMEM54, TMEM59, TMEM61, TMEM63A, TMEM63C, TMEM74B, TMEM82, TMEM97, TMIGD1, TMPRSS13, TMPRSS2, TMPRSS3, TMT1A, TMTC4, TNFAIP6, TNFRSF10B, TNFRSF10C, TNFRSF11B, TNFRSF12A, TNFRSF17, TNFRSF19, TNFSF10, TNFSF11, TNFSF12, TNFSF15, TNFSF4, TNFSF9, TNNC2, TNNT1, TNS1, TNS2, TNS4, TOM1L2, TOMM34, TONSL, TOP1MT, TOP2A, TOX, TP53I3, TP53INP2, TP53RK, TPM1, TPM2, TPSAB1, TPSB2, TPSG1, TPX2, TRAF5, TRAIP, TRAK2, TRANK1, TRAP1, TREM1, TREM2, TRIB3, TRIM29, TRIM36, TRIM40, TRIM54, TRIM59, TRIM7, TRIP13, TRIP6, TRMT1, TRMT6, TRNP1, TROAP, TRPA1, TRPM2, TRPM4, TRPM6, TSC22D3, TSEN2, TSHZ1, TSHZ3, TSPAN1, TSPAN11, TSPAN18, TSPAN2, TSPAN5, TSPAN7, TSPOAP1, TST, TTC22, TTC9, TTI1, TTK, TTLL4, TTYH3, TUBA1A, TUBAL3, TUBB2A, TUBB2B, TUBB6, TUSC3, TWIST1, TWNK, TXLNG, TXNIP, TXNRD3, TYRO3, UBD, UBE2C, UBE2S, UBE2T, UBE3D, UBTD1, UBXN11, UCHL1, UCHL3, UCKL1, UCN, UCN3, UGDH, UGGT2, UGP2, UGT1A10, UGT2A3, UGT2B15, UGT2B17, UHRF1, ULBP2, ULBP3, UNC5CL, UNC93A, UPK3A, URAD, URB1, URB2, USP2, UTP14A, UTP20, UTP4, VAMP2, VARS1, VCAN, VCL, VDR, VEGFA, VENTX, VGF, VILL, VIP, VIPR1, VMA21, VNN1, VPREB3, VPS35L, VSIG2, VSIG4, VSIR, VSNL1, VSTM2L, VSTM4, VWA2, VWA5A, WAS, WASHC2C, WASL, WDR12, WDR27, WDR4, WDR43, WDR54, WDR62, WDR72, WDR74, WDR75, WDR77, WDR90, WFDC1, WFDC3, WIF1, WNT11, WNT2, WNT5A, WSCD1, WWTR1, XDH, XKRX, XPNPEP2, XPNPEP3, XPO4, XPO5, XPOT, XRCC2, YAE1, YDJC, YTHDF1, ZBTB12, ZBTB7B, ZBTB7C, ZC3H12C, ZC3H8, ZC3HAV1L, ZCCHC24, ZDHHC9, ZEB1, ZEB2, ZER1, ZFP69B, ZFPM1, ZFYVE28, ZG16, ZIC2, ZMYND19, ZNF117, ZNF121, ZNF239, ZNF251, ZNF280C, ZNF367, ZNF460, ZNF485, ZNF575, ZNF579, ZNF593, ZNF692, ZNF697, ZNF703, ZNF74, ZP3, ZSCAN18, ZSWIM4, ZZEF1
